Paper: PMC6202711
Source: Rummagene, which extracts columns of genes from supplementary tables. Genes are given as human symbols even where the study used another organism, and not in the table's order.

Column: ECE3-8-9920-s014.docx-14-Variable; ECE3-8-9920-s014.docx-16-Variable
Caption: We therefore also calculated male relative chest patch size. Refer to Supporting Information (Data **S1**)  Click here for additional data file
Genes (5): ST7, CD82, MMP11, CRYBG1, DENND2B
